Paper: PMC4354373
Source: Rummagene, which extracts columns of genes from supplementary tables. Genes are given as human symbols even where the study used another organism, and not in the table's order.

Column: supp_jem.20141442_JEM_20141442_TableS1-S5.xlsx-Table_1-Unnamed_1
Caption: Supplemental Material
Genes (65): ADGRG5 ASGR1 ASIP BCL11A CARD11 CD14 CEBPB CEBPD CFD CLEC4C CLIC3 DNASE1L3 DRD4 DUSP1 EPHB1 ETS1 FCN1 FGR GAS6 GIMAP1 GIMAP7 GZMB HK3 HSPA6 IFI30 IFNLR1 IL3RA ITM2C JCHAIN JUN KCNA5 LAMP5 LGALS2 LILRA3 LILRA4 LRRC26 LYZ MCEMP1 NFE2 NIBAN3 PACSIN1 PTAFR PTGDS RASD1 RNASE2 S100A12 S100A8 S100A9 SEL1L3 SERPINA1 SERPINF1 SGK1 SIRPA SLC11A1 SLC35F3 SLC38A1 SLC7A7 SPIB TCF4 TNFRSF21 TPM2 UGCG VCAN VNN2 WLS

Column: supp_jem.20141442_JEM_20141442_TableS1-S5.xlsx-Table_2-Unnamed_1
Caption: Supplemental Material
Genes (65): ACTB ALOX5AP AURKA BATF3 BTLA C10orf105 C1orf54 CACNA2D3 CADM1 CCNB1 CCNB2 CCND1 CCND2 CCNF CD1C CD1E CDC20 CDCA5 CDCA8 CENPF CLEC10A CLNK COXFA4L3 CX3CR1 DBN1 DNASE1L3 ENHO ENPP1 ETS2 FCER1A FCN1 GAPT GIMAP7 HBA2 HBB HLA-DRB1 HLA-DRB4 HLA-DRB5 HSPA6 IDO1 IFITM3 IL13RA1 LAMP1 LBH MPO NUSAP1 PIP4K2A POLQ POTEF PTAFR RAB7B RGCC RPL23 RPS4Y1 RTN1 S100A8 S100A9 SIRPA TACSTD2 TSPAN33 TYMS UBE2C VAV3 VMO1 WDFY4

Column: supp_jem.20141442_JEM_20141442_TableS1-S5.xlsx-Table_3-Unnamed_1
Caption: Supplemental Material
Genes (37): BATF3 BTLA CD14 CD1A CD1C CD209 CD36 CD80 CD83 CD86 CLEC4C CLEC9A CREB5 CSF1R CX3CR1 ETS2 FLT3 FOS HLA-DRA HLA-DRB3 ID2 IDO1 IDO2 IL3RA IRF4 IRF7 IRF8 ITGAM ITGAX LILRA4 LY75 RUNX2 SIRPA SPIB TCF4 THBD ZBTB46

Column: supp_jem.20141442_JEM_20141442_TableS1-S5.xlsx-Table_S5-Unnamed_1
Caption: Supplemental Material
Genes (506): ABCA1 ABHD15 ABI3 ACSL1 ACTB ACTN1 ADA ADAM15 ADAM8 ADAP1 ADAP2 ADGRG5 ADM AEBP1 AGAP3 AHI1 AIF1 AKR1C3 ALDH3A2 ALOX5 ALOX5AP ANPEP ANXA1 AOAH APOL3 ARAP3 ARHGAP22 ARK2C ARRB1 ASAP1 ASB13 ASCL2 ASGR1 ASGR2 ASIP ATP1B1 ATP2A3 ATP6V0A1 ATP8B2 AURKA AURKB AXL BASP1 BATF BATF3 BCAS4 BCL11A BCL6 BEND5 BIN1 BIRC3 BLK BLVRA BTLA C10orf105 C12orf57 C1orf54 CACNA2D3 CADM1 CARD11 CARD9 CASP1 CCDC50 CCL3L3 CCNB1 CCNB2 CCND1 CCND2 CCNF CCR1 CCR2 CCR7 CCZ1B CD14 CD151 CD163 CD1C CD1D CD1E CD300LF CD33 CD36 CD83 CD93 CDC20 CDCA5 CDCA7 CDCA8 CDK5R1 CEBPA CEBPB CEBPD CENPF CENPN CEP55 CFAP119 CFD CFP CHST13 CHST15 CHST2 CKAP2L CKAP4 CKS1B CKS2 CLEC10A CLEC12A CLEC4A CLEC4C CLIC3 COBL COBLL1 COQ10A COTL1 COXFA4L3 CPVL CSF1R CSF3R CSRP1 CTSG CTSH CTSL CTSV CUEDC1 CUX2 CX3CR1 CXCL16 CXCR3 CYB561A3 CYBB CYFIP2 CYP2E1 CYSLTR1 DAAM1 DAB2 DBN1 DDIT4 DENND3 DERL3 DEXI DHRS3 DHRS9 DNASE1L3 DOK2 DPEP2 DRD4 DUSP1 DUSP5 DUSP6 DYSF EEF1A1 EGR2 EIF1AY ELANE EMP3 ENHO ENPP1 EPHB1 ERN1 ETS1 ETS2 EVL FAM221B FAM43A FBLN2 FCER1A FCGBP FCN1 FEN1 FGL2 FGR FLNB FLVCR2 FOLR3 FOS FOSB FPR1 FSCN1 FTL GAPT GAS6 GAS7 GBP2 GFOD1 GIMAP1 GIMAP4 GIMAP7 GIMAP8 GINS2 GLIPR2 GOLGA8B GPER1 GPR183 GPRC5C GPT2 GPX7 GUCY1A1 GYPC GZMB GZMH HAVCR2 HBA2 HBB HBD HELZ2 HERC5 HERPUD1 HIGD1A HIPK2 HK2 HK3 HLA-DOA HLA-DPB1 HLA-DQA1 HLA-DQB1 HLA-DRB1 HLA-DRB4 HLA-DRB5 HLA-F HMOX1 HNMT HOMER3 HSPA1A HSPA6 ID2 IDO1 IER3 IER5 IFI30 IFI6 IFIT2 IFIT3 IFITM2 IFITM3 IFNLR1 IGFBP3 IGFLR1 IGLL1 IGSF6 IL13RA1 IL15 IL17RA IL18R1 IL18RAP IL1RN IL3RA IMPDH1 INPP1 IRF2BPL IRF7 IRF8 ISG15 ISG20 ITGAM ITGAX ITM2C JCHAIN JUN KCNA5 KCNK10 KCNK17 KCTD5 KIF2C KLF11 KLF2 KLF4 KLHL3 LACTB LAMA5 LAMP1 LAMP5 LAT2 LBH LGALS2 LGALS3 LGMN LHFPL2 LILRA2 LILRA3 LILRA4 LILRA5 LILRA6 LILRB3 LIME1 LMNA LMO2 LRRC26 LST1 LTB LY86 LYSMD2 LYST LYZ MACROH2A2 MAFB MAGED1 MAPKAPK2 MARCKS MARCO MATK MCEMP1 MCM2 MCOLN2 MEGF9 MLKL MMP11 MPO MS4A3 MS4A7 MTMR11 MYB MYL6B NACC2 NAPSA NCALD NCF2 NDRG2 NEK8 NET1 NFE2 NIBAN2 NIBAN3 NIPA1 NLRP12 NLRP3 NLRP7 NOTCH4 NPC1 NR4A2 NRP1 NUSAP1 OCIAD2 OFD1 OLIG1 P2RY13 P3H2 PACSIN1 PADI4 PAFAH2 PAK1 PAPLN PARM1 PAXX PCED1B PCLAF PDLIM1 PFKFB4 PHACTR1 PLAAT3 PLAAT4 PLAC8 PLSCR3 PMEPA1 PMP22 POLB POLQ POTEF PPM1J PPP1R14A PPP1R14B PPP1R16B PPT1 PRAM1 PRC1 PROC PRXL2A PSEN2 PSMC1 PSTPIP1 PTAFR PTCRA PTGDS PTPN12 PTPRCAP PTTG1 PYGL QPCT RAB24 RAB27A RAB32 RAB37 RAB7B RASD1 RASSF4 RCBTB2 RETN RGCC RGL1 RGS12 RGS2 RHBDF2 RIMS3 RNASE2 RPL23 RPS4Y1 RRBP1 RTN1 RUNX2 RXRA S100A12 S100A8 S100A9 SAPCD2 SCAMP5 SCARA5 SCARB2 SCIMP SCPEP1 SEL1L3 SELENOS SEMA4D SERPINA1 SERPINB6 SERPINF1 SERPINF2 SF1 SGK1 SGSH SHD SIGLEC10 SIGLEC14 SIRPA SLAMF8 SLC11A1 SLC15A4 SLC22A16 SLC25A4 SLC2A1 SLC2A3 SLC31A2 SLC35F3 SLC38A1 SLC38A2 SLC44A2 SLC46A2 SLC4A3 SLC7A5 SLC7A7 SLCO3A1 SNRPN SOD2 SORL1 SP140 SPIB ST14 STAMBPL1 STARD8 STMN1 STX11 SUSD1 SYT11 SYTL3 TACSTD2 TCF4 TCL1A TESC TEX2 TIMP1 TKT TLR7 TLR9 TMEM14A TMEM154 TMEM51 TMEM71 TMEM8B TMEM97 TNFRSF10B TNFRSF17 TNFRSF21 TOX2 TPM2 TPM3 TRIB1 TRPM2 TSC22D3 TSPAN13 TSPAN32 TSPAN33 TSPAN4 TSPO TST TUBA4A TXNDC5 TYMP TYMS TYROBP UBE2C UGCG ULK1 UPP1 VAV3 VCAN VEGFB VENTX VIPR2 VMO1 VNN2 VPREB1 VSIR WDFY4 WLS YBX3 ZDHHC14 ZDHHC17 ZNF589
